Paper: PMC9472442
Gene lists read by software from the paper's tables and supplementary files (Rummagene). Names were converted to human gene symbols, whatever the organism studied; row order is not kept.

Column: 12985_2022_Article_1872.nxml--Sample_Identity_ID
Caption: BPMV, and SVNV, and they occurred in both single and mixed infections (Tables 1, **2**)  Occurrence of mixed viral infections in field-grown soybean samples collected across the USAS6S11S12S13S18S20S21S24S25S26S31S34S37S40
Genes (8): HTR1E, RPS13, RPS18, RPS20, RPS21, RPS24, RPS25, RPS26
